Paper: PMC8519939 (part 5 of 6)
Source: Rummagene, which extracts columns of genes from supplementary tables. Genes are given as human symbols even where the study used another organism, and not in the table's order.

Column: 41525_2021_248_MOESM5_ESM.xlsx-KRAS_600_UP_V1_DN-Gene_name
Caption: sets comprised of up- or down-regulated genes in Cluster 2, Cluster 3, and Cluster **4**  Supplementary Data 4
Genes (272): KLK12 CSDC2 IFI44L HRH3 PROC CCDC33 S100A7 ANKRD1 APOB CGREF1 MATN2 P2RX1 TM4SF4 C22orf31 PCDHGB6 OLFML2A PIP5K1C FGFR3 FETUB IL5 VILL CNTFR YOD1 IMPA2 HSPB8 DTNB CD300A LGALS7 CALML3 VAV3 LRRC31 EPHB3 RYR2 HOXB8 IFNA5 AQP6 BBC3 IFNA16 NR0B2 ADAMTS9 XAF1 MAML3 NYNRIN AMBN SCGN SIT1 WHRN COBL CBL RBIS SLC22A11 PTPRU DTX2 SPRR3 RRAD KLF8 ACKR3 CATSPERB KRT31 ZNF750 CHRM2 MTSS2 COLEC10 CIITA CEACAM5 TAGLN DBF4B TGFB2 IL19 PGLYRP1 EDIL3 KRT13 TEX15 MTNR1A PODNL1 FGF4 FCGBP ENPP1 CNGB1 CKM TNNI3 GBP1 KCNQ3 TGM1 DPYS SPRR1A SPTBN2 HTR1B SLC30A4 MAPRE3 BST2 CCDC102B TNFRSF13B CADM4 KCNMB2 PRRG4 MX1 ZBTB16 PTPRH SMPDL3B NINJ1 PIK3C2B ABCG4 CD207 EPHB6 KCNMB1 TNFSF10 EDAR GPR52 CYP2C18 KIF25 PRODH SLC29A3 C5AR2 PLBD1 OAS1 PROP1 LYPD3 ATP6V1B1 ART1 CAMK1D BCL11B LGALS9 CD40LG CST4 MAST3 THNSL2 CLDN8 ARHGAP28 SLC3A1 PDE6B C8A TUBAL3 CHRNG PYHIN1 GKN1 SLC5A2 EDN1 ACTG2 C1QL1 GADD45G SERPING1 APBB3 NOX3 MLANA PTPRCAP PSORS1C1 PLEKHH3 SPRR1B CCR8 CLIC3 MAGIX THBD UGT2A3 TRH SLC6A3 CSPG4 TMEM8B SYNPO WNT16 YBX2 RASAL1 SCN10A CDH16 KRT1 CALML5 NTF3 TREM2 H3C1 IFNA17 ZNF154 EPHX2 NR1I3 KCNE1 MAP2K6 BLNK FGGY KLF3 GRM2 SIDT1 CALCB DDX51 TRPM2 PCYT1B NPC1L1 KRT17 RTP4 GP2 DSG3 DLK2 HTR1D CACNA1I NOS1 MXD3 SLC9A7 AKR1B10 GNRH2 MYL9 TRIM48 UGT2B17 PDE11A NCR3 SDS KLK7 CLDN16 CYP2C19 DLX6 ABCB1 THRB DPT ZBP1 ABCB11 ARHGEF38 NAALADL1 SCGB1A1 HAAO SPATA6 KRT16 NRXN3 SLAMF1 HLA-DOA SCN7A MYOM2 LFNG LY6D RUNDC3B TAS2R4 CLCA2 CA5B MXRA8 CT55 CD36 PPFIA3 APOL3 CTSW CRYGD NKX6-1 RAMP3 HOXC8 IVL TTLL1 ATP2A3 CRABP2 MX2 VGLL3 EDN2 MUC5AC DENND1C HYAL4 PRTN3 BRDT SLC6A14 PCDHB1 CNR2 SERPINB13 NEU3 MCHR1 PNMT FRAS1 ADRA2B COL2A1 CXCL14 KRT38 CD248 PLAAT1 SOX11 KRT4 GPR173 FOLR2 FOXI1 CTAG2 DSG1

Column: 41525_2021_248_MOESM5_ESM.xlsx-PRC1_BMI_UP_V1_DN-Ensemble_gene_ID; 41525_2021_248_MOESM5_ESM.xlsx-PRC1_BMI_UP_V1_DN-Gene_name
Caption: sets comprised of up- or down-regulated genes in Cluster 2, Cluster 3, and Cluster **4**  Supplementary Data 4
Genes (176): RDH5 HLA-DPB1 ATP8A2 SLC66A3 KBTBD11 TBXAS1 CRISP1 COQ8B IMPG2 GNA15 KCNC1 KCNJ4 CA5A NACAD STMN3 OVOL2 SV2B PRSS8 NHERF2 PCK1 CYP27A1 HAPLN2 DCC CXCR6 FZD10 RAD54L2 SPINT1 LRP12 PCDHA10 SYN3 ZNF771 APOBEC3F APOBEC1 KMT2D LAMC3 SOAT2 FES RAPGEF5 CABP2 USP46 PLXNB3 GNB1L SLC16A10 AANAT ADAMTS7 CLIC3 OXNAD1 CHM RNF2 PAGE4 DNMT3L NAA80 HCN4 ATP2A3 NCR1 RND2 CALCA PDGFB ECPAS SERPINB3 SHANK1 MYH13 EDN2 PEAK1 MIA CIITA CHRNA3 PILRA EVPL GLRA2 APOA1 ITGA7 DDX25 FBXO17 CYP3A7 ARSD DNAI1 RNF19A SDK2 SLC27A3 SERPINB10 RBPJL TRPM4 MFSD6 SLC25A23 HOXA10 SYN1 GAS1 INKA2 H2BC10 FLG TPSD1 TBXT PNPLA3 CD207 LMOD1 FGFR3 ZXDC HYAL1 PLIN1 NPFFR1 PLA1A GALK1 MLLT1 CLDN14 BBC3 BARX1 TM4SF20 PROP1 MON1B BMI1 CNGB3 ONECUT2 LY6G6C EPHX2 IFIT1 AP1G2 SNTG1 GPR183 CYP2C19 L2HGDH BPNT1 SLC22A6 HHIPL2 CALML5 CTAG2 C22orf31 KIR2DL3 LRRC36 UPK1A FKBP6 FBXL8 FNDC4 SPTBN2 PACSIN3 P2RX3 LIPE TSPAN12 FGA KCNF1 MAPK3 PIK3C2G OR10H3 SERPINA7 LHX6 CAND1 FKBP5 CORO1A HCRTR2 PYCARD ZNRF4 PTPRO E2F5 CLSPN FN3K GJC2 PSD4 TNNT2 HOXD11 NXT2 EFNA5 ANKS1B PRRG2 DPY19L4 QPRT GFAP CRYBG2 FABP2 FOXJ1 PADI1 OPCML CACNA2D2 MTHFS MPPED1 CARD14 LIM2

Column: 41525_2021_248_MOESM5_ESM.xlsx-ATF2_S_UP_V1_DN-Ensemble_gene_ID; 41525_2021_248_MOESM5_ESM.xlsx-ATF2_S_UP_V1_DN-Gene_name
Caption: sets comprised of up- or down-regulated genes in Cluster 2, Cluster 3, and Cluster **4**  Supplementary Data 4
Genes (182): ITIH5 GAS1 CEMIP RGS5 DPP4 GLRA2 STXBP2 SLIT3 A2M CHI3L1 MAGIX VTN PISD ZP4 REN SORBS1 SMAD6 CCK TRMT9B BMP6 IL1R1 NGF SIK2 COL11A1 HAPLN1 TLE3 MN1 ADORA3 RNF39 ABHD8 CLDN14 KCTD12 GPRASP1 ATF5 ID4 VCAM1 PID1 TNFRSF11B PLAAT3 PTGS2 KCNAB2 PDE4DIP VASH1 SPINT2 PDLIM3 ADAM22 SLC39A8 RARRES1 IL33 TNFAIP6 SLC7A7 ST6GALNAC2 RHCE MYO1D ST3GAL6 OSMR KCND2 ROR1 PTGER2 VAV2 FBLN2 LAMA1 LAMA2 SGCG GABRD CD302 CSTA HCRTR2 GMEB1 COBLL1 DNAJC12 AADAC SBNO2 ENO2 CDIP1 TPD52 CRIP2 ERO1A SFRP4 OSGEPL1 COL7A1 EVC KLHL3 PPL RGS2 NPFF WT1 SLC29A3 SERPINA3 AIRE NPPB PLN ABCC3 DNTT TMEM176A CCL2 TREM1 ANGPTL4 CWF19L1 IL1RAP SLC1A3 DGKD ID3 COL16A1 TNNT2 FGF7 NPIPA1 KBTBD11 MYBPH PARD6B JUP CATSPERG PLSCR4 CCIN CCL17 CRELD1 PLA2G2A IRS4 BMPR1B KRT8 PADI2 MYH1 CRLF1 SERPING1 DRC9 CLMN HSD17B1 LTBP3 SERPINB7 PNMA2 NFE2 C1RL ADARB1 EFEMP1 TCF21 DENND4C DAPK1 ANXA10 TENM4 NXT2 GCH1 GPT POLE KLHL28 PTER SLC12A8 GALNT12 FOS COMP STMN2 C4BPA SDC3 CLGN SLC4A2 SNCAIP ACACA COL15A1 TAF1C PCSK7 IL4R CYP1B1 ITGBL1 ADH1B CELF2 FGF9 THOC6 GPRC5C IGFBP2 COXFA4L2 CCL11 PTGIS PLEK2 CSGALNACT1 PLXNB1 ABCA8 DES NFIB FMOD ITPR1 CPTP CBX7 SVEP1

Column: 41525_2021_248_MOESM5_ESM.xlsx-LEF1_UP_V1_UP-Ensemble_gene_ID
Caption: sets comprised of up- or down-regulated genes in Cluster 2, Cluster 3, and Cluster **4**  Supplementary Data 4
Genes (194): LTBP2 SH2D2A RGCC IL11 TRIM48 EPB41L4A TH PRPH WT1 CCR7 TNFRSF1B TULP2 TGM2 EGR2 TUBB2B KCNG1 PELI2 CTH SLC43A3 CARD9 PRF1 CXCR4 ARHGAP4 MAOB PTGDS EMP1 RAI2 KRT81 ARG2 ISYNA1 GJB1 AUTS2 CHST10 PALS2 FGF13 OBSL1 DLL3 FNDC4 APOBEC3G ALLC KCNN4 SLC2A3 MLN LGALS1 S100A2 PMEPA1 WNT5A CCND2 EMP3 FN1 LMO2 NRIP3 TM4SF5 RUNX3 TCEA2 RYR1 MYL9 RAMP2 S100A3 GNAL ZFPM2 SLC17A9 DKK4 G0S2 GZMB FJX1 MICU1 KRT13 AXL TMOD1 FHL1 PARVB LPL HBA2 FNBP1 SYNE3 ARID3B ANO1 KRT76 DNAJC6 CHST11 TRPV2 TREML2 CRABP2 WASF3 ZNF134 ADIRF BMP7 MAOA CHGB NTSR1 PDZD2 GNG4 ADAM19 CRIP1 PCSK1N CDA TCHH DHRS2 HAS2 FGF3 IGFBP6 EDAR EGR3 KRT23 SLC6A8 CST7 CBS PHLDA3 FBXO17 HEY2 WWC2 KCNJ12 CD302 PLEKHO1 CYBRD1 MIA RPP25 ZNF350 SERPINE1 STRA6 NMNAT2 CEACAM21 RRAGD HOXB2 TMEM47 C14orf132 S100A4 RBP1 LOXL1 AKAP12 HSPA1A ZNF22 TMEM158 PRKAA2 SLC26A4 GATA3 ZNF236 SCML1 DCLK1 VIM ROR2 COL9A3 MAP1B CXCR1 ADGRE2 INHBE FADS1 NR3C1 NES CAVIN3 TRPV6 PDLIM4 DKK1 ADAMTS8 GNG11 PDGFA KCTD12 FOXG1 PTPRN2 COL6A1 CDKN2A ZAP70 PRPS1 DBN1 FLNC SLC5A3 L1CAM SCN5A IGFBP7 ELOVL5 NRIP1 STC2 ADGRG2 ELK3 FOSL1 LCK PAX6 PCSK5 SLC35G2 EN2 FOXF2 ARC FGF9 SLIT1 SPRR2B NELL2 DENND1C PLTP MFAP2 MSN KRT5 CHST2 PLEKHF1

Column: 41525_2021_248_MOESM5_ESM.xlsx-LEF1_UP_V1_UP-Gene_name
Caption: sets comprised of up- or down-regulated genes in Cluster 2, Cluster 3, and Cluster **4**  Supplementary Data 4
Genes (193): ADAMTS8 FOSL1 CBS ADIRF NMNAT2 RYR1 CHST11 PLEKHF1 S100A3 KRT13 CYBRD1 IGFBP7 RBP1 EDAR NELL2 HAS2 KCNG1 CCR7 AKAP12 TCEA2 KCTD12 ZNF350 INHBE ADGRG2 BMP7 RAMP2 SLC17A9 NRIP1 RPP25 WT1 S100A2 MYL9 KCNJ12 ADGRE2 CRIP1 ARHGAP4 DKK4 FNBP1 GATA3 DENND1C PRF1 CHGB C14orf132 MAOB CHST2 ARID3B ROR2 PCSK1N PARVB CCND2 EGR2 CRABP2 PELI2 PMEPA1 ZAP70 MAP1B TCHH SCN5A DKK1 VIM DNAJC6 LPL EN2 MSN ZNF22 FNDC4 CXCR4 TMEM158 CEACAM21 CST7 FGF13 WASF3 MICU1 PHLDA3 RGCC SLC43A3 SH2D2A TGM2 NES CDA FOXF2 ARG2 PCSK5 SLC6A8 COL9A3 EGR3 ARC SCML1 WNT5A RRAGD HEY2 DCLK1 L1CAM HBA2 FOXG1 SLC26A4 LOXL1 MIA CAVIN3 EMP3 MLN OBSL1 TNFRSF1B IL11 TRPV2 TRIM48 SLC35G2 SYNE3 ISYNA1 HSPA1A PLTP KCNN4 FLNC LCK GNG4 SPRR2B ADAM19 CD302 PDZD2 FGF9 ALLC ELK3 TREML2 TH DBN1 CTH ELOVL5 STC2 FGF3 PRKAA2 PRPH NR3C1 KRT76 PDLIM4 TULP2 PRPS1 WWC2 PTPRN2 HOXB2 GZMB AUTS2 TUBB2B ANO1 STRA6 IGFBP6 FHL1 ZFPM2 PTGDS LMO2 DLL3 EPB41L4A GNAL TMEM47 CHST10 ZNF134 SLIT1 NTSR1 MAOA G0S2 PAX6 KRT23 KRT81 NRIP3 TM4SF5 EMP1 CARD9 TMOD1 RUNX3 LGALS1 SERPINE1 DHRS2 SLC5A3 ZNF236 TRPV6 AXL APOBEC3G PLEKHO1 RAI2 CXCR1 FN1 GNG11 COL6A1 MFAP2 FBXO17 LTBP2 FJX1 PDGFA CDKN2A S100A4 SLC2A3 KRT5 FADS1 GJB1

Column: 41525_2021_248_MOESM5_ESM.xlsx-CAHOY_ASTROGLIAL-Ensemble_gene_ID
Caption: sets comprised of up- or down-regulated genes in Cluster 2, Cluster 3, and Cluster **4**  Supplementary Data 4
Genes (99): FAS DEFB1 SLF2 CD109 PON3 CAPS2 TBC1D2B OGN LOXL2 PRSS23 CRYGS UGT1A1 TOR4A RHOD OMG SEMA3B AKR1B10 KIRREL3 DYSF LTBP2 COL8A1 CASP1 LBP LRP2 OMD CCDC28B IGFBP3 ATOH8 GNA14 CNN1 HOATZ KAZALD1 CCN5 FBLN5 TAGLN ACTA2 VLDLR TRAF1 ITGBL1 MSN FMOD TMEM37 GPNMB GLIPR2 PCDH17 CTTN INSL6 EMP3 SLC66A3 C1QTNF1 MYOF RASSF4 PTRH1 ANXA4 AEBP1 COL5A1 GPHN PSTPIP1 PHACTR3 MRPS6 TSPO FOXJ1 MXRA8 TIMP1 LPIN3 P2RY1 ANXA1 ECRG4 LCN2 LOX SPATA6 NOX4 LGALS3 SERPINE1 C3 CP NUAK2 PKP2 SERPING1 TDG KLHL21 CCNG1 HMOX1 SUCNR1 COL4A6 NPVF BST2 CFAP184 MORC4 CALHM5 COA6 PSRC1 TNFRSF12A SLC24A3 CLCN4 PCDH8 ATP8A1 ADGRG6 EREG

Column: 41525_2021_248_MOESM5_ESM.xlsx-CAHOY_ASTROGLIAL-Gene_name
Caption: sets comprised of up- or down-regulated genes in Cluster 2, Cluster 3, and Cluster **4**  Supplementary Data 4
Genes (100): ATOH8 VLDLR NUAK2 SLC24A3 FAS LOXL2 CASP12 SEMA3B LCN2 RASSF4 CP P2RY1 PSRC1 CAPS2 GLIPR2 LTBP2 PCDH17 HOATZ COA6 PTRH1 C1QTNF1 CCNG1 PSTPIP1 ACTA2 TIMP1 MYOF ANXA1 PCDH8 DEFB1 TBC1D2B KIRREL3 TSPO MRPS6 ATP8A1 UGT1A1 MSN CFAP184 CALHM5 SUCNR1 HMOX1 EMP3 LRP2 BST2 CLCN4 SERPING1 OMD RHOD SERPINE1 TRAF1 COL8A1 DYSF KAZALD1 ANXA4 CASP1 TAGLN GPNMB LGALS3 OGN INSL6 EREG CCN5 FBLN5 SLC66A3 GPHN PRSS23 CCDC28B TNFRSF12A NPVF FMOD ECRG4 FOXJ1 C3 TOR4A KLHL21 AKR1B10 PON3 ADGRG6 LBP CRYGS IGFBP3 AEBP1 OMG NOX4 LOX PKP2 SPATA6 ITGBL1 COL5A1 COL4A6 GNA14 SLF2 CNN1 TMEM37 LPIN3 CD109 PHACTR3 CTTN TDG MXRA8 MORC4

Column: 41525_2021_248_MOESM5_ESM.xlsx-ALK_DN_V1_UP-Ensemble_gene_ID; 41525_2021_248_MOESM5_ESM.xlsx-ALK_DN_V1_UP-Gene_name
Caption: sets comprised of up- or down-regulated genes in Cluster 2, Cluster 3, and Cluster **4**  Supplementary Data 4
Genes (134): AQP7 AIF1 CFTR UNC13A FAM110D TCIM PCK2 DDIT4 BMPR1B PIK3CG THAP3 ETV1 RBM17 CXCR5 GNA15 CHST8 CRYGA ZNF639 INHBE GDF15 LIN28A AMELY RRAS SPP1 TREM1 NNAT BST1 ENTPD3 GDF5 SPACA1 SLC12A8 CSTA FBXL8 IGLL1 VSTM4 DLX6 MINDY3 GNAT2 CHI3L1 STMN2 LYL1 BDKRB2 ENPP2 ACTL6B ANGPTL4 MPO FGF21 IL6 VEGFC NFKBIL1 VEGFA SLAMF7 EPAS1 CA3 CHAC1 LTC4S CCL19 CCNK DECR2 OPRPN MLC1 GALK1 GRM1 EREG SMPX CH25H ADAM28 SAA1 SCGB1D1 TDO2 FAP ANGPT2 FABP2 TRIB3 NTRK1 CATSPERG STC2 CARD9 LMX1B SCN9A P2RX3 VNN2 CBS TBX2 OLFML3 AQP9 PNOC ADAM12 SCN1A PRDM1 DMP1 PSAT1 FLVCR2 KRT81 FJX1 CTH CLSPN NOD2 ZNRF4 PDZD7 RIBC2 B3GALT4 ARHGAP4 SLC7A5 TTLL2 UBQLN3 GRPR FMO1 CXCL5 MTHFD2 CCR7 CCL20 PYGB MT1H HLA-DMB BEGAIN SLC1A3 TFEC H3-4 SLC7A11 OR10H3 MRAS STEAP4 KYNU SLC1A5 IL1R2 SLC6A9 FOXP3 CTRB2 CA2 TBL1Y ASNS CEBPG XBP1

Column: 41525_2021_248_MOESM5_ESM.xlsx-BMI_DN_V1_UP-Ensemble_gene_ID; 41525_2021_248_MOESM5_ESM.xlsx-BMI_DN_V1_UP-BMI1_DN_V1_UP_148
Caption: sets comprised of up- or down-regulated genes in Cluster 2, Cluster 3, and Cluster **4**  Supplementary Data 4
Genes (146): FGFR1 SEMA3G ADGRE5 INHBA TIE1 LCP1 CCND1 PANX1 PAPPA IL7R PTHLH EDN1 SIRPA B4GALNT1 LRP5 PROP1 SLC29A2 KRT17 FJX1 BST1 ITGA3 CSPG4 LRRC15 FAP SRPX2 ATF6 CSF2 FGF21 SLCO4A1 NT5E TRIO BMP4 GDF5 C2CD2L MFAP5 ADAM12 TLCD3A AGRN TNFAIP6 SLC2A6 KCNC4 FOXP3 MMP7 CCN3 PODXL CCL20 PLXNA2 LAMB3 SLC52A2 CD82 CLDN1 ABCA1 ANPEP VLDLR COL7A1 SLC5A6 CTNS LSAMP MARCHF3 PLAT PIEZO1 SLC29A1 TIMP3 DHRS3 LHFPL2 FADS3 TNFRSF9 MMP3 POMT2 CSF1 HAPLN1 ITGB8 SLC1A4 NRP2 VEGFC FKRP MFGE8 TMEM62 TAGLN PMEPA1 JAG1 TNFSF9 MICB GAL CLSPN TCIM VNN1 SLCO2A1 INHBE KMT2A CHST3 F3 PSG5 GPRC5A MICA COL13A1 SLC2A1 BMP5 ACTA2 EPHA2 HBEGF DKK1 CSPG5 CPA4 ITGA5 ANXA3 PDCD1LG2 CTSS FURIN FLNB LIF SLC1A5 HOXB1 CRISPLD2 FZD5 COL16A1 GREM1 HAS2 STC2 BDKRB2 TEK ADRB2 ITGB6 VANGL1 SLC7A5 TGFB2 C3AR1 TMEM51 SLC19A1 LRIG1 GABRE STX1A ATP13A2 TNFRSF8 MMP15 CDCP1 TAP1 GFPT2 FES ASPH ITGA4 CXCL1 P3H3 CHST11 ACKR3 LTBP4

Column: 41525_2021_248_MOESM5_ESM.xlsx-PRC2_EED_UP_V1_DN-Ensemble_gene_ID; 41525_2021_248_MOESM5_ESM.xlsx-PRC2_EED_UP_V1_DN-Gene_symbol
Caption: sets comprised of up- or down-regulated genes in Cluster 2, Cluster 3, and Cluster **4**  Supplementary Data 4
Genes (200): TNK2 TRMT2A PRKACG KCNA4 FBXL6 GSDMD ABCB9 CDCA8 CDC45 RASSF1 DUSP7 SCD TCIRG1 SEMA3B KIF23 QTRT1 CLSPN GLI1 BCKDK LSS BUB1B CHAF1B ITPKB RNF19A POLA2 ALG12 CDK18 PCDHGC3 RDH5 ACAA2 ASF1B SLC26A1 BTBD7 PACSIN3 POLD1 H1-10 HELLS XRCC3 MAP3K6 TBL3 PDCD1LG2 TUT1 PDE4D PLAAT3 DNAJB2 CAD ERCC2 PRMT7 SYN1 RTL10 ACY1 ANKZF1 LMOD1 FOSL2 VAC14 WIZ SIPA1 BTBD2 CLPB ZDHHC6 FER HIVEP3 INKA2 PWP2 PCDHGA3 NDRG4 KCNS1 SLC12A4 MISP CEP131 CSDC2 MYBL2 VAV2 NUP188 GLE1 ARHGEF17 MCM5 CASKIN2 EHMT2 PNPLA3 RECQL4 GPR176 DCSTAMP ENO2 VARS1 PHKG2 PI4KA LIN7A RANGAP1 FZD8 MAPK7 TRPM4 PC DCLRE1B RAD54L2 NYNRIN PLXNB3 IDH2 SV2A INCENP KLK8 USP20 ABCB8 FIRRM TEDC2 PLK1 EXOSC2 PRICKLE3 MIA STXBP2 SEZ6L2 ODF2 FADS2 GALK1 ZNF446 EED HP1BP3 SLC35H1 KIF4A CCL18 CHM PTK2B MICAL1 TGFBR1 SERPINB10 AMDHD2 TNS4 MFHAS1 HIC1 INHBB RIPK1 MCM10 AFF3 CHST3 RAPGEF1 SLX1B TNIP1 PCDH12 AP1G2 PACS1 DBF4B ZWILCH OSGEPL1 CA9 SLX1A TCAP BBC3 PEAK1 TRIM46 FASN LRRC20 SP1 NHERF2 ARRB2 CORO1A TNFRSF10D PLXNB1 SYMPK CXCL12 WFDC1 JUP HS6ST1 TSC2 TUBGCP2 MRAS ORC1 DLK2 TMEM59L DDX31 PCDHGA12 TOP3B PPIP5K1 PAGR1 TACC3 HMOX1 FBXO17 ARHGAP19 CRYBG2 ATP13A2 MCM2 THRAP3 MICALL2 TAF1C MCOLN1 FRS2 TKFC MVD INSIG1 RAD54L FKBP5 PFKFB4 GNAI2 SLC2A6 CSPG4 SURF2 APLP1 LIPE PTGER2 UTRN ARPC1B

Column: 41525_2021_248_MOESM2_ESM.xlsx-Supplementary_Data_1-Unnamed_3
Caption: a Individual cells from A549 (blue), H460 (orange), H**1**  Supplementary Data 1
Genes (2473): C14orf119 YWHAQ GLOD4 FYTTD1 ATP2B1 ICA1 UBE2K SNRPF CYFIP1 NCOA3 CFLAR KITLG LPP RAB25 COQ4 ZNF770 GUCD1 COX7A2L HNMT PPP1R18 ARF1 MTDH CLMN LIN7A BNIP3L APOL1 POLR2E ZBED11 COMMD4 MDK SCO1 PRMT3 RPL41 NUP107 TNFAIP3 NCK2 MCMDC2 PNP PDZD11 RPL21 LTV1 RELCH TSTD1 ATP8B1 RFWD3 GSTM4 CMIP RAB3IP FLNC CCT4 CEP41 KCNMA1 AMIGO2 APRT CARHSP1 OLFM4 PHB2 S100P NCBP1 OCIAD2 RUNX1 MFF ANKS1A CD47 CCN1 PSMB7 PNRC1 BLVRB SLC16A4 ACOT9 CDK6 CLU ACAT1 INPP4B FUCA1 RNF13 PTDSS1 H2AJ GAGE13 ZNF217 MAGEB2 FBXW7 PNMA1 SCRN1 IFITM2 RPAP3 CDH13 ATF4 MAD2L1 PTEN TMEM14B CACNA2D1 CNFN PRDX4 GREM2 TUSC3 RHEB ETV1 ISCU ARHGEF28 PLCB1 SLC20A1 RNASEH1 MCRIP2 IFI16 PMP22 MSANTD3 TPP1 CRACR2B MT1F DOCK10 TK1 MRPS35 TM4SF4 STX8 IFITM3 RAB11A TUBA1A IPO5 PLS1 SLC9A7 MTCH2 GDF15 ABCC2 UBE2B TUBGCP5 LAS1L MRPL20 COX14 ADRB2 PSMD7 ATE1 EIF2B2 C15orf61 URI1 EIF4A3 EPHA5 CPNE3 FGFR2 PDE5A HKDC1 CCDC74A UGDH ST6GALNAC1 GBP1 RNASET2 MTUS1 SLC41A3 PRKCA PEMT LAPTM4B XAGE1A UBL5 GBP3 NLRP2 ERBB3 SH3BGRL2 CCT8 HIPK1 USP3 CD59 TMEM59 CEP89 ALCAM MLPH TSPAN1 ETV6 PTGFRN CRNKL1 PSMD3 DLL3 IL1RAP PPP1R3C SNX5 UQCC5 YEATS4 ATP6V1D CIAO1 FUT4 SNRPN SRSF2 CEACAM1 MRPL12 IFT22 HIBADH LTAP1 PRDX5 PGRMC1 TPRKB SLC39A4 IMPA1 SEC61B SEMA3E H2AZ1 SDHD GMCL1 IL6 MANSC1 NAPRT PTRHD1 SCAF11 PRR11 FRG1 AP1S2 TMEM184B PSMD14 SHROOM3 SESTD1 SELENOI PDE3A ATP5MC1 BLVRA EID1 VTCN1 COTL1 G6PD REXO2 ATF3 MDN1 MRPS21 ZWILCH ABCG2 AOPEP PSMD11 DMAC2 MRPL22 CHML DCBLD2 BUB1 DCAF6 NRDE2 TMEM181 CYTH3 SPATS2 SPRYD7 CTDSPL HDAC1 MYO6 RHOXF2B CFDP1 NUTF2 CAMK2N1 CDCP1 BAZ1B TACC1 TMSB10 PTK2 ADGRG1 VCAN TTLL12 H6PD P3H2 P3H4 EML4 SLC2A1 ADGRG6 PRSS12 PSMB6 PLEKHA5 TMEM158 G0S2 HHEX PSMD8 CDH19 SORBS2 TM4SF1 MRPS7 RECQL MGME1 GPRIN3 CLDN7 SPP1 CPS1 GOLGB1 SERINC1 SLK EIF1AY EEF1A2 ADD3 ZNF83 TMOD3 CDK12 PPP1R3B SPPL2A NF2 CSGALNACT1 CXCL1 ME1 HMGA1 PIK3AP1 SGCE HIF1A RPL23A METTL21A ZNF518A NAALADL2 CXADR ATXN7L3B CCNA2 DCXR MRPL57 SUMO3 RCAN1 AIMP1 PKP2 GASK1B UMPS PELI1 SNRPG PBK KIAA1671 WWC1 STXBP4 EXOSC5 DDX23 SRM HSPA1B ATF6 LRRC58 H3-3B RAB10 CYB5B HLTF PDE1A SCP2 TXNL4A NEDD8 SLC43A3 ZDHHC9 VKORC1L1 ATP11C MRPL41 ARHGDIB PRPF4 PRKAA2 TNFSF10 SEPHS2 SF3B5 PLAAT3 HILPDA TUBA4A TMEM38B MAGEA1 RHEX CDCA7 HBS1L CDC50A SMS IRF2BP2 NQO2 COX8A PIP4K2B ERRFI1 DEFB1 PLBD1 METTL5 MTAP KATNBL1 XRN1 LSM4 PAFAH1B3 VCP COX5B TMEM205 PPDPF PCM1 DHCR24 UBR7 CDH7 CTSS SERPINB5 PAGE1 KIAA1586 GSDMD NOL7 TPM1 PTP4A2 CIAO2A TSPAN15 ABLIM1 DDX1 RAB3B TRAPPC2L CRIP2 ACTR1A PCDH9 PRAME RAB18 SMIM13 ETV4 SIVA1 LIN28B EMP1 SMYD3 PPP2R3A LAD1 APOL2 OCIAD1 COX7B SHKBP1 DAG1 CYBA SPTBN1 EMC4 COL4A6 KDELR2 CAST CASP8 COXFA4L3 TNFRSF19 UCK2 TIMP2 LAMTOR1 NFU1 PAK3 WDR76 DYNC1LI1 LEO1 CEBPB CASC3 HMMR PATJ JAK1 WEE1 LYRM2 SLC7A2 CTSE TRAF3 NMUR2 CHMP5 GUK1 GTF2A2 AGR2 EXOSC2 LY75 LIPH KPNA3 ARID5B TMSB4X GPAT3 NR2F2 FRYL AURKB DHX29 DDX17 LGR4 ATP11B PECR GAL MRPS16 RAB40B PAQR8 CBX5 NAXE CMBL CSNK2A1 TMA7 PLEC CD55 PRIM1 ERGIC2 CENPE VMP1 CCT6A RDX ATP5PF MRPL18 RNMT SLIRP CASP7 PGBD5 PNPT1 PISD GPC1 FGD4 KGD4 SLBP FCGRT ZMYND8 MRPL34 SKP2 COL5A2 TMEM63A DPYSL2 MUC1 CHKA IMP4 SDF4 ALDH2 POLR2L SACK1H DDAH1 AK4 CCDC90B MLF1 NIPA1 PLAU GPI HNF1B HS2ST1 DENND5B HMGN2 FN1 KIF4A UHMK1 PRDX6 TXNIP SNRPD2 PTTG1 ATP5PO HERPUD1 NRBP1 RPL18A PIGN CDC50B FGF13 PPP1R2 MARVELD3 BCCIP GPAA1 PRKCI MT1X B4GALT4 MRPL40 PDGFC MARCKSL1 ATP5MK LRRC8B TACSTD2 HLA-C MSH6 SCARB1 CRIM1 JUP YTHDF1 SOWAHC PDLIM5 QPCT RPS16 RBPMS ITPRIP PYGB CMPK1 LRG1 ALOX5 ADA CARMIL1 COA4 MCM10 COPRS NDRG1 EIF3C LAMA1 ANAPC11 PARP14 RALGAPA2 RRS1 SLC35B2 TMEM230 MT2A DNAJC5 NHP2 CHD6 ATP6V1F NDUFA5 PSMC6 PAQR5 FGFR3 CHPF DEPDC1 RBIS FOXC1 FAM20B RAN EZH2 STK38 TMEM18 SGPP2 GINS1 CENPH DIS3L DBF4 FABP5 PAH LTA4H TMED9 CLTA ASPM AKR1C1 CSNK2B CCNC FHL1 BZW1 MLF2 SCARB2 LURAP1L TC2N ITGA6 HMGA2 ARPC5L CSAG1 TMEM256 HAUS1 TMC4 FAU SCAMP3 SNX13 SAA1 ESF1 YWHAG REV3L LDAF1 NCOA7 ZNF106 FAM234A DPYD RBM28 AURKAIP1 NME1 RNF19A SH3RF1 SQSTM1 CKAP2 C2CD4B BOD1L1 LSM5 E2F3 ZNF302 NDUFA8 C19orf33 RIOK1 DLG2 GABRP KIF21A FOSB PPCS ISCA2 PEAK1 TOX3 CDKN2A CXCL5 LAMC2 COX17 HSPB8 ZDHHC7 PYURF IGF2R ATP5MJ HDDC2 CLDN4 MAP1A COX6C RPP40 CAMSAP2 BOLA2B TXNDC9 MRPS6 FOXD1 NDUFC1 TUBG1 SLC25A11 UBE2L6 F11R CSN3 ANXA9 CRTAP EFCAB14 MBTPS1 MCCC1 ALDH1A2 MFSD1 SMN1 SDC4 EPB41 R3HDM1 PSMC3 PAPSS2 UGCG TXN RAP2B PLAAT4 GPX2 PIN1 AHCY NOP56 TMEM51 UTRN SDHAF3 PLPP5 PUM3 CTAG1B EZR DAPK1 EIF3CL SPOCK2 PLOD3 EEF1B2 HLA-DRB1 LAMA4 MAP3K1 CFL2 TACC2 ATF7IP2 SPOCK1 MAGEA3 PTPRK PRKDC EGR1 SLPI STEAP2 GJC1 CFD TBCB TMX4 LIMCH1 ENPP4 UPP1 CCND1 ITPA MRPL35 SESN3 PMEPA1 VDAC2 NDUFAF2 NDC80 COMMD6 HLA-DMA GART ZNF516 CSRP2 RPA2 DUSP23 PTRH2 PALMD CD164 GEMIN6 BZW2 PRRG2 ELL2 NHSL3 ZFP36L2 CTNND1 DSTYK SMARCE1 PRR14L PLSCR1 MORC4 ITFG1 RGS2 RPN2 HORMAD1 AKR1C2 CUTC GBP2 ENTREP3 LRR1 LLGL2 MRPL13 ABCC3 GPX3 MAP7 ATP5MG ADGRF1 SPRY1 SULF2 CAB39 SNRNP25 TBC1D15 HIP1 SDCBP KLK6 GINS2 MYO5A SPATA20 FAM174C TIMM22 ONECUT2 KRT81 PTMA PAG1 TGM2 C6orf62 RBM26 NOTCH2 CSNK1A1 RARS1 AIG1 EDN1 LSR TPBG SRP14 TRAK1 GADD45GIP1 NCEH1 VGLL1 RNF7 ZCRB1 NT5C TTC1 SURF2 SRA1 BIRC3 JOSD1 COMMD3 TRIP13 DMKN MRPL24 APEX1 FBXL20 MED28 AKR1B10 PROM1 ACSL3 PLEKHA7 ACSL4 WDR1 TCEAL8 PLAT DDRGK1 HR RPS15 MCM7 MCMBP SRSF7 RO60 BRIX1 ARPC1A CYC1 MBP AHSA1 GPN3 SAMD12 EHF CEP162 RPS20 NRIP1 DNAJC15 GALNT5 GLRX MKI67 KLF6 GLP2R FGD6 HNRNPC HSP90AA1 RGS17 GYG1 MEX3C TPX2 GTF3C6 GAGE2A PIK3R1 RASAL1 PAM PDK1 WLS TRIM33 PEBP1 KRT23 TMEM11 MMD RPS9 TRIM2 LBR TRNP1 GLRX3 DMXL2 WSB1 ERBB2 DBI CMSS1 APOC1 PSMC4 DENR TAX1BP3 SELENOW LYPLA1 KRT7 PDHB HJURP AKR1C4 CLSTN1 HES1 FOXQ1 FUT8 SLITRK4 PLS3 NLN RAPGEF5 CNN3 TES UQCC2 ISCA1 FIS1 DYNLL1 GSTM2 ENPP5 RIOK3 TIMM13 SDCCAG8 PPM1G NCAPG2 GRB7 PDE1C CAPNS1 CD99 CLIC4 RASA1 SPINK1 LAMB3 CGN TRIP6 COPG1 RPL7 PRPF8 CNTN1 BEX1 RBM47 TERF2IP PCBP2 SSNA1 PARD6B CHCHD4 CAT NBEAL1 ZC3H12A SMARCA1 H3-5 CLINT1 PSMB8 LRIG3 GOLGA3 CHORDC1 PYGL HSPA8 FOXP1 UBQLN1 GCLM KRT10 MYL12A NDUFB7 DDX3Y AREG KRTCAP3 CTSH ALDH1A1 ESCO1 CTDSPL2 SLC25A5 MCM5 POLE4 CARD19 EIF2S3 NAE1 PTTG1IP APP EMG1 ARL14 SLC39A11 MYO10 OSBPL9 IRX2 UBE2E2 ZNF451 SMIM10L1 ASH1L CKAP4 ALPK2 BLOC1S2 TMEM126A ABCC1 EPCAM YOD1 PGP MED24 FOS DLGAP5 MRPL43 IQCE ATP6AP2 KNL1 KNSTRN ABCE1 CTSB ECI2 SAE1 MRPL27 IL18 MRPL39 BIRC5 TMED3 ITGAE GABRB3 GAGE12J ZNF260 ATAD1 RNF111 TMEM106C VRK1 AFTPH RPL7A FKBP3 ZC3H14 SELENOM UROD PBDC1 GRHL2 SYNGR2 RYK LSM10 RRAS MCAM FKBP1A ZNF721 PLK2 TNNT1 KCNE4 MYG1 CCDC6 ZNRD2 SEL1L3 PBX1 PA2G4 VASN STK17B GLRX2 MIMS2 GPR160 PGAM1 CIAPIN1 PFN1 EGFLAM LYAR FOXA1 MYO5B STRAP RASSF3 COMMD1 CCT7 PKN2 C6orf132 PIGR DUSP4 PDCD2 HS6ST2 FKBP9 NFKBIZ NCAPG SMOX SCIN RPS29 SERINC2 CST3 DHX40 ANXA7 PDZK1IP1 S100A4 AFF4 RBM8A BRI3 PDP1 THEM6 FAM3C LDOC1 MED1 CHST9 TNPO1 CLTC ALDH3A1 FERMT3 PURB MRPL1 MAML2 EIF2S1 RPA1 SERF2 POLR2I SCARA5 COX5A DYRK2 EPGN PRSS23 NXT1 ZNF655 SH3BGRL CXCL16 VEGFA TNFRSF11A CCNB1 PSMG1 ELF3 CALD1 POLE3 DLG3 MAP7D3 PWP1 TCOF1 CUL4A CXCL2 ST14 AK6 NRIP3 GOT2 CD2AP MYBL1 LMAN1 TMEM14C GSDMB LGALS1 RER1 CAV2 HERC2 SHMT2 CDK13 ANXA2 GHITM CD24 SMAD3 NDUFA11 POLR2G ATP5MF DVL3 MRPL15 EHBP1 GAA PRKD3 MAPK6 SLC6A14 UBE2A MRPS33 SLF2 S100A3 RPUSD1 COPS3 CPM RANBP1 CFH EFNA5 SEC61G MFAP1 RNF11 ACLY PLOD1 SFXN4 KRT19 ADAMTS1 KIF20B OST4 SFTA2 SLC44A1 RPS4X SYNE2 SEMA3C GPATCH4 UCHL1 IRS2 PTS EIF1 PIGT DERA SMC2 MAFF ERO1A CIAO2B RAI14 SSBP1 TNFRSF21 EIF4A2 TGOLN2 TARS1 DCDC2 UBE2C TNFAIP2 ARL2 RHPN2 CCNB2 NOL11 ANXA1 PSMC5 HNRNPUL1 ARHGAP5 MELK SNRNP27 RPS25 MAGEF1 MLLT11 STK17A TMEM106B VPS29 PARD3 MYRF GAREM1 RSBN1L AHNAK2 TENT5A IFI6 SEMA3D UQCRB LRATD2 GPRC5B CMC2 ZBTB41 RPS27L VBP1 RALY SPATA13 MLLT6 DEK RASSF8 PARPBP MAP1B LAMA5 PTGR1 ADI1 C12orf57 SWI5 CFTR LDLR TAF1B EFEMP1 TPI1 CHDH CD9 CENPF PBX3 PDE10A C3 TMEM147 SLC44A2 MBOAT7 CTNNAL1 VOPP1 CYSTM1 CEBPG CD276 SPDL1 RASSF7 CTAG1A MRPL33 KIAA1217 CTAG2 NOC3L PNO1 PCBD1 LMO4 LIMA1 TIMELESS PFDN2 NECTIN2 SRPX SNW1 MVP H4C3 ACOT7 ELK4 GNPDA1 SVIL NOMO3 EPS8 PRRG4 STOML2 TMX1 YWHAZ UBE2V2 SERPINA5 LAP3 CCNL1 PRR13 SNRPB PTPRF KCNK1 ACAA2 UACA BOLA3 MID1 EEF1E1 KYNU FH DTD1 SMC6 ZNF532 OAS1 PCSK5 DAW1 CRIPT NUDT1 ARID2 NUDT5 UTP11 CTSD HSPA1A LAMA3 ANK3 PDLIM4 RUSC1 SPATS2L SREK1IP1 TMEM144 PLCXD1 AURKA SMIM7 BEX3 SNRPB2 EFHD2 TIMM50 KLF5 CXCL3 ZNF652 RAPGEF2 MANF MTMR12 HMGB3 MAGOHB FEZ2 CALM1 JTB MAGT1 CHEK1 TIPARP KIF13B GSN DKK1 RHOBTB3 HIKESHI CRLS1 ATP5MC2 NDUFA1 MTHFD2 PUM1 MT1A ITGAV RPL38 TOR1AIP2 KRT15 OSBPL3 MMP15 EMP2 ZNF148 CNDP2 RTN1 SEMA6A F3 NPC2 RPS19 BCL6 MRFAP1 UQCR11 PDXDC1 AXL SCNN1A ATP2C1 C1GALT1 PSMD1 MRPS26 STK26 AUP1 IRAK3 SLC5A6 ODC1 PDAP1 DNAJA1 CPD SMN2 IGF2BP2 SERPING1 EIF4H SPIRE1 TSPAN8 UBE2G1 TARBP2 AHR COIL SGCB ATP5ME TMEM41B MBTD1 NET1 LYRM4 TFDP1 FOSL1 SAT1 ORC5 MARVELD2 LTBR ACAP2 SLC16A6 EPB41L2 CKS1B COPB2 LYPLAL1 EGFR METTL16 SAA2 MLEC NAA38 CD46 ANXA11 DYNC2I2 CBFB KIAA0319L NEDD9 TSPAN7 TMEM141 LONP2 FOXO3 IFI27 RPL26 MRPL11 LAMB2 GLRX5 YEATS2 UBE2N PPHLN1 CYP2S1 RPL36AL MYO1B ALDH1A3 NOP16 TNIP1 SLC16A5 EFR3A MACF1 KCTD3 SOD1 RPL6 FXR1 POLR1F GRAMD1B STARD3 ADAM10 SPR BICC1 TMEM126B PSD3 MALL SLC1A1 TBL1XR1 MSL2 C19orf53 TNRC6B ZWINT CPLX2 LAMTOR4 BCAP29 POM121C HPF1 RALGPS2 P4HA1 PHLDA1 SERPINB9 PRDX3 SYT13 DUSP1 HMGB2 CCT2 FNBP1L RANBP17 ZFAND6 NRP1 DNMT1 LGALS4 TUBB6 METAP2 AKAP13 SNF8 UPF3A SENP2 CAD WDR54 LXN YPEL5 VPS37B GGH NSMCE4A VPS4B ADGRL2 NDUFAF4 HLA-E WFDC2 GEMIN7 OLFML2A CASP4 SOX9 MAOB WDR43 CALB2 GRPEL1 NRCAM NRG1 CCDC34 LSM14A CEMIP2 ZFP36L1 VAV3 HOOK1 ALDH3A2 NICOL1 IMPDH2 PLOD2 RAD51C HNRNPH1 FADS1 PPL SEC23B ILF2 SMC3 TGFBR2 INSIG2 SRF SKA2 IARS1 CYRIB VEPH1 PLEKHA2 ARGLU1 ASAP1 VIM TIMM10 FRAS1 ODAM CTNNA1 PLEKHA4 PLIN2 SERPINA1 PPT1 ADM RFLNB FNDC3B EIF3G DCAF16 BAG2 EMC3 MRFAP1L1 TMEM14A MYO5C DEF8 NUSAP1 FUCA2 IMPDH1 IARS2 ADIPOR1 TINAGL1 ANTXR1 HNRNPR PDIA4 PSMC2 MDH2 ZSWIM7 SMARCA4 SLC33A1 ST3GAL5 CTSL CDC16 CPSF2 PSAP RRM2B IDH1 SVIP YWHAE MRPS34 JUN FREM2 SERPINB2 GATA6 TOR3A NUF2 NDUFAF8 UQCRFS1 C6orf89 IGFBP4 SBDS NOP10 NDUFS8 PKP4 AVPI1 SNCA RPS28 CDCA3 RPL26L1 PDK4 CWC25 VPS41 MECOM ISG20 GRINA CD44 DNM1L HACD1 IKBIP PRNP MRPL19 CCDC25 QSOX1 NAA20 ATP13A3 LPAR6 SLC34A2 DNTTIP1 SUPT5H RASEF RAB31 FRK TIMP1 PHC3 UBE2E1 ALDH3B1 NCOR1 RGS10 PAFAH1B1 UGT1A1 RNF213 MNS1 CEP55 SLC35B4 NEFL BACH1 GPRC5A ASPH XBP1 CCND3 TOR1A GTSF1 ELP5 ZSCAN31 SEC62 PTPN14 KPNA2 SLC25A6 CA12 MAL2 TCHP POP5 DEDD2 ITM2B DCAF13 MRPS23 GPX4 SPAG7 CCDC167 ECHS1 CHMP2B FRMD4B INA POFUT3 F2RL1 RESF1 LOXL2 CDC123 MAGED1 TMEM47 CXCL8 TCN1 UBE2T SPINT2 MED21 DSTN DNER RIT1 MGST1 ATP6V1C1 TM4SF18 GAPDH PROCR PFAS UAP1 TRIOBP CHMP4B GRN GAS2L3 PALLD PHACTR2 PFKP HACD3 PGK1 SLC39A10 TBXT RPF2 SNAPC5 WNK1 ITGB1BP1 RPL30 CCT5 ANXA4 PTPRR EMC7 ID1 CKB HELLS KIAA0040 ETS2 C9orf78 GFPT1 LITAF SUCO POLR2J LGALS3BP LCN2 ATP1A1 POLR2K GPN1 NSMCE3 TMF1 MRPS18C SCCPDH FANCI MPZL2 MRPL21 XPOT ARHGAP11A DPH3 RGS20 GID8 NOPCHAP1 GAGE1 ZNHIT1 LIFR DGCR2 BTG1 GGA1 LAMP2 MMADHC ARHGAP32 SKIL ARMC1 APOL6 COA8 TAF9 RPS6KB1 SERPINE1 GOLM1 MTIF2 ACP6 MRPS10 TIPIN SUMO2 PPA1 RPL36 NOTCH3 WIPF2 MICOS13 MRPL55 CMTM7 GTF2H2 NR3C1 IL4R COXFA4 MRPL42 TOB2 GALC ARHGAP26 SLC38A2 HSD17B10 EPB41L3 CD74 CD109 DSEL ECPAS TFCP2L1 HMBS PSMA3 NTPCR PPIF SYNJ2 UBE3A SF3B6 GSTO2 COPS9 ECHDC1 CREG1 PON3 NDUFB1 FAM107B COX11 HINT1 TRIML2 ZNF644 MRPL51 ALG8 ATP9A BCAT1 NME4 IKZF2 UBA52 ADORA2B SARAF DCTPP1 LAMC1 SEMA3A PON2 MAP3K13 DUSP10 IDH3B SCD ADAM23 SOCS7 SOAT1 CCN2 MCM6 S100A6 PDE4D ASAH1 PSENEN NUP93 NFE2L3 DPP4 PFDN5 PAK1IP1 TNIK CDC25B ATOX1 MRPS5 SLCO3A1 WBP11 NUDCD2 CCDC88A MACC1 GNAS REEP3 HS3ST1 C1QBP GOLIM4 NDUFB2 GLA SNRPE EDF1 POPDC3 HDAC9 ATOSB PEPD CSRP1 SYCP2 CMTM4 PIM3 ERCC1 ORC3 PDCL3 DOCK5 ESCO2 GNA13 NDUFA12 NR0B1 MAGEA4 RABEPK XAGE1B SLC7A11 POLD2 MET CCHCR1 PTGS2 TGFBI STIL CINP TRIM38 MED13L TMEM160 PMAIP1 CLDN10 SDC1 NES EREG RPL35 PSPH XRN2 MAN2A1 RBX1 CXCL6 CISD2 TAX1BP1 CORO2A RPL22L1 SDHB DNAJC2 MPHOSPH6 TRMT6 ERBIN GPX1 NDUFB5 SLC48A1 NDUFS3 TOMM34 TIMM17A DHRS3 GCNT3 TOMM20 TSPAN4 TMEM41A BPIFB1 SMC1A CLIP4 KIF18A EBAG9 EIF3J DPM2 ITGB4 SERBP1 HAX1 KHDRBS3 LRP8 STMN3 ARHGAP29 ITGB1 NDUFB10 TIMM23 LGALS3 MAPK1IP1L CDH11 SOX4 LRRFIP1 CAV1 XTBD1 UBA2 TNS3 SMARCAD1 PBXIP1 ERAP2 PSMB5 HPGD CTSC TPMT BASP1 PSMD12 MIEN1 SLC12A2 RNH1 ATP5MC3 PITX1 MYADM TRIM37 IFT80 FSCN1 DUSP6 SERPINE2 RFC3 TRA2A GLTP ANP32B NHERF1 GNG11 PHLPP1 CDH3 MAN1A2 ENC1 ORMDL3 PAICS STAT6 COA6 TGFA ACADVL GTF2H5 DTYMK CPNE1 PHF3 MGLL CYP1B1 RMDN1 NMI STAT3 CLPP AKR1C3 NXPE3 DSP GOLPH3 PIN4 RARA RPS4Y1 AZIN1 MRPL52 ECE1 ZNFX1 PPIL4 MGAT4B CHCHD2 OSBPL2 MRPS2 CRYZ AHI1 SLC25A36 LDHB TEX10 MYH9 SOSTDC1 RNASEH2B SNRPD1 AQR NDUFS6 DTWD1 DDX39A SEPTIN9 POP4 MITF GRHPR DAD1 TIMCC PSMG4 ENY2 PSAT1 CD81 ANLN FDCSP HMGB1 AK5 DKC1 CDS1 HSPA5 TIMM8A SELENBP1 MACROD2 MCM4 PHF19 PCGF5 DERL2 STEAP1 RTN3 MSRB3 TRIM16 ESRP1 PPARA KRCC1 NEDD4L PGCKA1 UBL4A HIGD2A TKT CENPK BCL10 MAEA FBXO5 CBR1 NOSIP ACP1 LRP10 PRXL2A AKR1B1 ARL4C RND3 GSTM3 PRDX1 TPD52 CMTM6 MARCKS NDUFA9 ZCCHC2 NBR1 NDUFS5 DNAJB11 TCEA1 SHTN1 CEP70 ILRUN TBC1D8B HPCAL1 CBX6 ZNF511 RHOXF2 CREM EXO1 POC1B FEN1 HSPB1 BACE2 ITGB6 EBNA1BP2 NECTIN3 FTL NCK1 TPM2 ETFB ALYREF STK39 PPM1L VWA1 SLFN5 POMP ZNF292 ADAM9 NFIA NDUFA6 PPP1R9A SAMD9 OXR1 DTX4 DUT MYO1E STMN1 HMGN5 GARRE1 IDS ANAPC13 ITGB5 CDC42EP3 MCUR1 EBPL SET HYCC2 BRI3BP GUF1 RPL19 NUCLEOLIN RTF1 RABIF ZNF480 RAB20 EXOSC8 NQO1 NIPAL3 TDRD12 ANKRD11 ERLIN2 ST3GAL1 FLRT2 TUBB2A KRT17 CDC26 CFAP251 ELK3 PLCB4 UBB PARP1 DSC2 EIF5AL1 NFIB LSM3 LAGE3 ATP6V1G1 CYB5A FAN1 PEG10 HLA-DQB1 TRAPPC6A IGFBP3 FAM133A TSPAN13 MOK HSD17B4 PELI2 RWDD1 MOGAT1 IGF2BP1 EIF3K CLNS1A VDAC3 CACYBP EIF2AK4 MGAM2 GSTO1 HDAC2 COPS5 CALM2 EIF2B4 TTK KIF1A UFC1 HSPE1 B3GNT5 SEMA3B UCHL5 TIMM8B TXNDC17 SERPINB6 PJA2 TFPI FAM177A1 RNF128 UBE2H HLA-DQA1 CTPS1 MAGEA12 CPNE8 CDC20 COPS8 BNIP3 SNX6 DAPP1 HSP90B1 PARK7 JAG1 CDKN3 PLD1 PHF20 DAZAP2 ARFGEF1 CIBAR1 SRP72 RSF1 SEH1L ATP1B3 RFC2 RPL23 RPL39L ATP1B1 CASK BRD2 CLDN1 RAB34 SMIM22 MAPK13 TSPAN3 PHGDH MSL1 FBXO17 TTYH3 MIS18BP1 RNASE1 SKAP2 TMC5 GCLC COMMD8 NEK7 TNFRSF1A MRPL17 AFDN CLSPN HLA-A MAP1LC3B2 PFDN1 XPO1 SUPT16H MFN1 TESC MRPS12 SACS ECH1 CD151 RAB3C ZNF507 EIF5A RERE PRR15L COPS6 DNAJB6 TSC22D1 CEBPZ IMMT SH2D2A SLCO4A1 BRCA2 RABGAP1L PGAP3 PPIE NPDC1 SFXN1 ITM2C ZNF146 FAM216A PSMD5 ATXN10 C12orf75 NBN EXOSC1 GOLT1B RNF149 TRAPPC4 SH3YL1 DZIP3 RABAC1 CKS2 TP53I3 SLC25A13 ENDOD1 GALNT12 COPA APLP2 TRIAP1 DCLK1 CILK1 CAPRIN2 TFPI2 HIP1R PSMB1 EXOSC3 PSMF1 TTL TPST1 CKAP5 REPIN1 KDM5B RPUSD3 PSMA4 TRAM1 NDUFB8 MDH1 ENAH NOL8 CLDN3 IDH2 RPN1 CDV3 EIF3H KMT2C BIK RB1CC1 COX6B1 COPZ1 TMEM70 STT3B RAB11FIP1 KANSL1 HNRNPAB PHPT1 CENPX ADAM28 ELAC2 PCNA GTF3A PLXNB2 SORT1 SCN9A FBL SMCHD1 DLD TMEM9 MRTO4 FAM9C RAB2A DRAP1 TRIB1 NOLC1 SEZ6L2 SYNE1 SSB PCMT1 MGAT5 CNIH1 BUB3 NPNT OCLN CDH1 P4HB RRBP1 GALNT3 MAP1LC3B ITPK1 C1orf116 KLHL24 DCUN1D1 HOPX MAGI1 CDCA4 RPS27A MAPKAPK2 GDA DNAJA3 NDUFB6 NT5E GRWD1 VPS13C NPM1 TMEM208 AKAP12 NDUFB9 WWTR1 KRT8 EPS8L2 KPNA6 NSFL1C PFKFB3 ARFGAP3 ANKRD12 ARHGAP18 NAMPT SLC39A8 MRPL58 ATAD2 SLC16A7 CYCS PLEKHB1 GLIS3 TWF1 SRGN MMP7 MICALL2 RSPO3 HLA-DRA MRPS14 IGFBP6 COL8A1 ODF2L ERH ZCCHC9 MRPL36 SLF1 TSPAN14 TLCD4 MUC20 BAIAP2L1 TJP1 RFC1 FAM135A PRP4K RARRES1 NIFK TMBIM1 VTA1 FHL2 RBPJ EFNA1 SSR2 SHANK2 ITGB8 LHFPL2 MAGEA6 MAPKAP1 CRELD2 NDUFB4 EPDR1 HTATIP2 TUG1 POLR3K PGD BUB1B LACTB2 DSG2 SLC6A8 CEBPD MPDZ EDEM3 POLR3G TGS1 RRM2 ARPP19 ARL3 CCDC91 PDCD5 ANXA3 UBE2R2 SMURF2 CHRAC1 MYOF PPP1R15A RAB32 VNN1 MEF2C CXXC5 HAT1 PRKAG2 PACSIN2 CHST4 AP2M1 RARRES2 DDIT3 VAT1 LCA5 CCNDBP1 THRA RFK CYP24A1 CST6 S100A14 NUDC ZNF706 SEC23A SLC40A1 JMJD1C LRP6 MRPS25 ACD TMEM60 TRMT112 CTTNBP2NL GTF2I F2R GLG1 PTPRB LARP4 POP7 PLEKHH2 SHLD2 NDUFV3 RPP30 VAMP8 NCMAP LNPEP LSM7
